Paper: PMC3976256
Source: Rummagene, which extracts columns of genes from supplementary tables. Genes are given as human symbols even where the study used another organism, and not in the table's order.

Column: pone.0092419.s001.pdf-0-Unnamed_0
Caption: several seed sequences of miR-124 within the 3′UTR of their mRNA (Table S1 in **File S1**)  Supporting table and figures. Table S1. Potential targets of miR-124 in TLR signaling pathway predicted by bioinformatics tools. Figure S1. miR-124 regulates IFN-γ expression. The expression of IFN-γ was detected by qRT-PCR in A549 cells transfected with pcDNA3.1, miR-124 nc, miR-124 mimic or miR-124 inhibitor followed by infected without (A) or with BCG (B). Compared with pcDNA3.1 group *: p<0.05. Data represented the mean ± SD from three independent triplicated experiments (N = 6). Figure S2. miR-124 regulates IL-1α expression. The expression of IL-1α was detected by qRT-PCR in A549 cells transfected with pcDNA3.1, miR-124 nc, miR-124 mimic or miR-124 inhibitor followed by infected without (A) or with BCG (B). Compared with pcDNA3.1 group *: p<0.05. Data represented the mean ± SD from three independent triplicated experiments (N = 6). Figure S3. miR-124 regulates IL-8 expression. The expression of IL-8 was detected by qRT-PCR in A549 cells transfected with pcDNA3.1, miR-124 nc, miR-124 mimic or miR-124 inhibitor followed by infected without (A) or with BCG (B). Compared with pcDNA3.1 group *: p<0.05. Data represented the mean ± SD from three independent triplicated experiments (N = 6). Figure S4. miR-124 regulates IL-12α expression. The expression of IL-12α was detected by qRT-PCR in A549 cells transfected with pcDNA3.1, miR-124 nc, miR-124 mimic or miR-124 inhibitor followed by infected without (A) or with BCG (B). Compared with pcDNA3.1 group *: p<0.05. Data represented the mean ± SD from three independent triplicated experiments (N = 6).(PDF)  Click here for additional data file
Genes (34): IFNL1, IRAK2, TRAF6, IL37, TLR5, IL34, IL18, IL9, TLR1, TLR8, IL6, IL26, IRAK3, TLR4, IL13, TLR10, IRAK4, IL3, TLR2, TLR9, TLR3, IL4, IL11, IL27, IL10, IRAK1, IL7, IL15, IL31, TLR6, IL2, TLR7, IRAK1BP1, IL5
